Source: Rummagene, which extracts columns of genes from supplementary tables. Genes are given as human symbols even where the study used another organism, and not in the table's order.

Genes (29): ABCA1, ARG2, ARHGEF3, ARL4C, C9orf72, CDK17, CXADR, DCBLD2, GALNT7, GPR37, ITGA3, MAP3K4, MAP3K5, MREG, NETO2, NRIP1, NRP1, NTRK2, OAS3, OGFRL1, PAG1, PAQR3, PTPRU, RBM47, RIN2, TBX3, TGIF1, TRIM14, ZNF217
Column: oncotarget-05-2513-s001.pdf-1-ITGA6
Caption: in human genome to different loci, respectively on chromosome 19 and on chromosome 1 (**Supplementary Fig. S1A**)

Genes (29): APLP2, ATP2B1, BAZ2B, BCAR3, CADPS, CXCL11, CXCL12, DKK3, DPP4, DSC2, ELMOD1, ERO1A, KDM7A, KIAA0319L, LCOR, LRATD2, MAP4K4, MFHAS1, NOVA1, PTPRE, PTPRZ1, RTKN, SEMA3A, SLC39A10, SRPK1, TAGLN3, TANC2, TMEM107, TMEM117
Column: oncotarget-05-2513-s001.pdf-1-MET
Caption: in human genome to different loci, respectively on chromosome 19 and on chromosome 1 (**Supplementary Fig. S1A**)

Genes (29): ABI1, BCAP29, CD2AP, CHD2, CHMP5, FBN2, FGD6, GLI3, GPR160, KIF2A, LPAR5, MCC, MFSD6, NLK, OSBPL3, PDP1, PLAG1, PLEKHH1, PPM1H, PRKX, RAB3D, RPAP3, SOWAHC, TMED5, TRIM36, UXS1, WSB1, YES1, ZCCHC2
Column: oncotarget-05-2513-s001.pdf-1-BTN2A2
Caption: in human genome to different loci, respectively on chromosome 19 and on chromosome 1 (**Supplementary Fig. S1A**)

Genes (31): AGPAT4, AUTS2, AVPI1, COL4A5, DTNA, EYA4, FAM241A, FXR1, GPRASP1, KHDC4, LYPLA1, NANOS1, NEDD4, NINL, OGA, PEG10, PON2, PTPRJ, RAP2B, RB1, RRM2B, SCARB2, SNN, STAG2, TAB3, TANC1, TMEM62, TNKS, UBXN2B, USP3, ZBTB33
Column: oncotarget-05-2513-s001.pdf-1-TXLNG
Caption: in human genome to different loci, respectively on chromosome 19 and on chromosome 1 (**Supplementary Fig. S1A**)

Paper: PMC4058023
